Paper: PMC8463670
Gene lists read by software from the paper's tables and supplementary files (Rummagene). Names were converted to human gene symbols, whatever the organism studied; row order is not kept.

Column: 41467_2021_25921_MOESM4_ESM.xlsx-PDAC_matrisome-Gene
Caption: stromal compartment, which, instructed by the PDAC cells, produces large quantities of diverse matrix proteins**2**  Supplementary Data 2
Genes (357): A2M, ABI3BP, ADAM10, ADAM23, ADAM9, ADAMDEC1, ADAMTS1, ADAMTS16, ADAMTS17, ADAMTS3, ADAMTS4, ADAMTS9, ADAMTSL1, ADAMTSL4, AGRN, AGT, AHSG, ALB, AMBP, AMY2A, ANGPT4, ANGPTL2, ANGPTL4, ANGPTL8, ANXA1, ANXA10, ANXA11, ANXA13, ANXA2, ANXA3, ANXA4, ANXA5, ANXA6, ANXA7, ANXA8, APCS, ASPN, BCAN, BGN, BMP1, BMPER, C1QB, C1QBP, C1QC, C1QTNF3, C1QTNF5, CBLN4, CCDC80, CCL20, CCL28, CCN1, CCN2, CCN5, CCN6, CELA2B, CHAD, CHGB, CILP, CILP2, CLEC11A, CLU, CMA1, COL10A1, COL11A1, COL12A1, COL14A1, COL15A1, COL16A1, COL17A1, COL18A1, COL1A1, COL1A2, COL21A1, COL22A1, COL28A1, COL2A1, COL3A1, COL4A1, COL4A2, COL4A3, COL4A5, COL5A1, COL5A2, COL5A3, COL6A1, COL6A2, COL6A3, COL6A5, COL6A6, COL7A1, COL8A1, COL8A2, COMP, CPZ, CRHBP, CRISPLD2, CRLF1, CSTA, CSTB, CTHRC1, CTSB, CTSC, CTSD, CTSE, CTSG, CTSH, CTSZ, CXCL12, CXCL14, CXCL16, CXCL5, CXCL6, DCN, DEFA1, DEFA3, DKK1, DMBT1, DPT, ECM1, ECM2, EDIL3, EFEMP1, EFEMP2, ELANE, ELN, EMILIN1, EMILIN2, F10, F13A1, F2, F9, FAM20A, FAM3C, FBLN1, FBLN2, FBLN5, FBN1, FBN2, FBN3, FCN1, FETUB, FGA, FGB, FGF2, FGFBP1, FGG, FGL2, FMOD, FN1, FSTL3, GDF10, GDF15, GPC1, GREM1, HABP2, HAPLN1, HCFC1, HGF, HMCN1, HRG, HRNR, HSPG2, HTRA1, HTRA3, IGFBP3, IGFBP4, IGFBP5, IGFBP7, IGSF10, IL18, IL1RAP, IL1RN, INHBA, ISG15, ITIH1, ITIH2, ITIH3, ITIH4, ITIH6, KLK11, KNG1, LAD1, LAMA1, LAMA2, LAMA3, LAMA4, LAMA5, LAMB1, LAMB2, LAMB3, LAMB4, LAMC1, LAMC2, LAMC3, LEAP2, LEFTY1, LGALS1, LGALS2, LGALS3, LGALS3BP, LGALS4, LGALS7, LMAN1, LOX, LOXL1, LOXL2, LOXL3, LTBP1, LTBP2, LTBP3, LTBP4, LUM, LYZ, MATN1, MATN2, MDK, MEGF6, METRNL, MFAP2, MFAP4, MFAP5, MFGE8, MGP, MMP1, MMP11, MMP12, MMP14, MMP2, MMP23B, MMP26, MMP7, MMP9, MSLN, MUC1, MUC17, MUC2, MUC5AC, MUC5B, MUCL1, MXRA5, NAPSA, NID1, NID2, NPNT, NTN4, OGN, OLFM4, OLFML2B, OLFML3, OMD, OTOA, P4HB, PCOLCE, PCSK6, PDGFC, PI15, PLA2G2A, PLAT, PLG, PLOD1, PLOD2, PLOD3, PLXNA1, PLXNA3, PLXNB2, PLXNB3, PODN, POSTN, PRELP, PRSS1, PRSS23, PRXL2A, PXDN, PXDNL, REG4, RSPO1, S100A10, S100A11, S100A12, S100A14, S100A16, S100A2, S100A4, S100A6, S100A7, S100A7A, S100A8, S100A9, S100P, SBSN, SBSPON, SCG2, SCUBE3, SDC1, SDC4, SEMA3B, SEMA3C, SEMA3G, SERPINA1, SERPINA3, SERPINA4, SERPINB1, SERPINB5, SERPINB6, SERPINB8, SERPINB9, SERPINC1, SERPIND1, SERPINE1, SERPINE2, SERPINF2, SERPING1, SFRP2, SFTPB, SLIT3, SLPI, SNED1, SPARC, SPON1, SPON2, SRPX, SRPX2, SSC5D, ST14, SULF1, SVEP1, TGFB1, TGFB2, TGFBI, TGM2, TGM7, THBS1, THBS2, THBS4, THSD4, TIMP1, TIMP2, TIMP3, TINAGL1, TLL1, TNC, TNFAIP6, TNFRSF11B, TNFRSF6B, TNFSF13, TNXB, TSKU, TTR, VCAN, VTN, VWA1, VWA5A, VWA8, VWF, WNT16, WNT7B, WNT9A

Column: 41467_2021_25921_MOESM3_ESM.xlsx-Gene_lists-BASAL
Caption: enriched in the pancreatic CSC signature recently identified by Lytle et al.29 (Supplementary Data **1**)  Supplementary Data 1
Genes (16): AIM2, EGFR, GPM6B, ITGA6, ITGB4, KRT15, LEMD1, LY6D, MYC, NT5E, S100A2, SPRR1B, SPRR3, TGFB1I1, TP63, VGLL1

Column: 41467_2021_25921_MOESM3_ESM.xlsx-Gene_lists-CLASSICAL
Caption: enriched in the pancreatic CSC signature recently identified by Lytle et al.29 (Supplementary Data **1**)  Supplementary Data 1
Genes (21): AGR3, BTNL8, CTSE, FAM3D, FOXA2, FOXA3, GATA6, HES1, HNF1A, HNF1B, HNF4A, HNF4G, MNX1, MUC13, PDX1, PRR15L, TFF1, TFF2, TFF3, TMEM238L, TMEM45B

Column: 41467_2021_25921_MOESM3_ESM.xlsx-Gene_lists-KEGG_ECM_RECEPTOR_INTERACTION
Caption: enriched in the pancreatic CSC signature recently identified by Lytle et al.29 (Supplementary Data **1**)  Supplementary Data 1
Genes (84): AGRN, CD36, CD44, CD47, CHAD, COL11A1, COL11A2, COL1A1, COL1A2, COL2A1, COL3A1, COL4A1, COL4A2, COL4A4, COL4A6, COL5A1, COL5A2, COL5A3, COL6A1, COL6A2, COL6A3, COL6A6, COMP, DAG1, FN1, GP1BA, GP1BB, GP5, GP6, GP9, HMMR, HSPG2, IBSP, ITGA1, ITGA10, ITGA11, ITGA2, ITGA2B, ITGA3, ITGA4, ITGA5, ITGA6, ITGA7, ITGA8, ITGA9, ITGAV, ITGB1, ITGB3, ITGB4, ITGB5, ITGB6, ITGB7, ITGB8, LAMA1, LAMA2, LAMA3, LAMA4, LAMA5, LAMB1, LAMB2, LAMB3, LAMB4, LAMC1, LAMC2, LAMC3, RELN, SDC1, SDC2, SDC3, SDC4, SPP1, SV2A, SV2B, SV2C, THBS1, THBS2, THBS3, THBS4, TNC, TNN, TNR, TNXB, VTN, VWF

Column: 41467_2021_25921_MOESM3_ESM.xlsx-Gene_lists-HYALURONAN_REGULATION
Caption: enriched in the pancreatic CSC signature recently identified by Lytle et al.29 (Supplementary Data **1**)  Supplementary Data 1
Genes (25): ACAN, BCAN, C1QBP, CD44, CEMIP, CEMIP2, HAPLN1, HAPLN2, HAPLN3, HAPLN4, HAS1, HAS2, HAS3, HMMR, HYAL1, HYAL2, HYAL3, HYAL4, LAYN, LYVE1, NCAN, SPAM1, STAB2, TNFAIP6, VCAN

Column: 41467_2021_25921_MOESM3_ESM.xlsx-Gene_lists-LYTLE_CSC_SIGNATURE
Caption: enriched in the pancreatic CSC signature recently identified by Lytle et al.29 (Supplementary Data **1**)  Supplementary Data 1
Genes (329): ABCC3, ABCC4, ABHD17C, ABLIM1, ACTN1, ACTN4, ADGRE5, AFF4, AFMID, AHDC1, AKT1, ANKRD40, ANXA11, ANXA2, ANXA5, ARF6, ARHGEF18, ARPC2, ARRDC1, ATG7, ATP2A2, ATP8B1, B4GALT6, BAHCC1, BAIAP2L1, BHLHE41, BPGM, BRI3, CAPG, CAPN2, CAPN5, CARD10, CASZ1, CBLC, CBX3, CBX4, CCDC88C, CD82, CDC42EP1, CHCHD4, CHKA, CIRBP, CLCF1, CLDN3, CLINT1, CLIP1, CLMN, CMTM4, CNNM4, COQ8B, CPT1A, CREB1, CRIP1, CRIP2, CTBP2, CTNND1, CXADR, CYB5R3, CYSTM1, DAB2IP, DDX47, DEDD2, DEGS2, DENND6B, DLL4, DNASE1L3, DUSP16, DUSP4, EEIG1, EHF, EHMT1, EIF3K, EIF5, ELF3, ELK4, EPB41L1, EPCAM, ERF, ETF1, ETNK1, ETS1, ETS2, EVL, F3, FAM107B, FAM110A, FAM117A, FAM3D, FARP1, FBXO31, FGFR2, FKBP8, FLNB, FOSB, FOXJ2, FOXO3, FOXP1, GLIS2, GNAI2, GNB1, GPR39, GPRC5A, GRAMD4, GSE1, GSK3A, GTPBP1, H6PD, HES1, HID1, HIP1R, HIPK1, HMGA1, HNF1B, HNRNPA2B1, HS6ST1, HSPA9, ICE2, IFNLR1, IL34, IRF6, ITGA3, ITGA6, ITGB4, ITGB6, ITM2B, ITPKC, ITPR3, ITPRIPL2, JOSD1, JUN, JUP, KCTD10, KIAA1217, KLF7, KPNA2, KRT18, KRT19, KRT20, KRT23, KRT8, KRT80, KXD1, LAG3, LAMA5, LAMC2, LCOR, LGALS2, LIMA1, LLGL2, LMO7, LUC7L3, LZTS2, MAGI1, MAL, MAP1LC3B, MAPK11, MBNL2, MEIS2, METTL21A, MGAT4B, MICAL3, MINDY1, MKNK2, MMP15, MMS19, MOB3A, MRPL48, MRPS18B, MSI2, MUCL3, MYO18A, MYO1H, NADK, NCK2, NCOR2, NEK7, NFATC2, NFIA, NFIC, NGLY1, NPC1, NT5C3A, OCLN, ONECUT2, ONECUT3, OSGIN1, OTOP2, OTOP3, OTUD7B, OXSM, PAK2, PAK4, PALMD, PARD6B, PCBP1, PCDH1, PDZD7, PEX26, PFDN1, PIGV, PIM3, PITPNA, PLEKHA6, PLEKHG3, PLXNB2, PNKD, POLA2, POLD4, POLDIP3, POLR1A, PPARD, PPARG, PPFIBP1, PPFIBP2, PPL, PPP1R10, PPP1R15B, PPP2R5C, PPTC7, PRDX1, PRRC2B, PRUNE1, PTBP1, PTGR3, PTMA, PTMS, PTPN3, PWWP2B, RAB11FIP1, RAB6A, RAP1GAP, REEP3, RHPN2, RNF217, RNF43, RNPEP, RPL18, RRAS2, S100A10, S100A11, SACK1E, SAMD4B, SAP30BP, SDC1, SDC4, SESTD1, SF3B3, SFN, SFTA2, SGMS2, SH3BP4, SH3RF1, SHF, SHROOM3, SIPA1L3, SLC22A23, SLC25A10, SLC25A33, SLC26A9, SLC2A3, SLC37A1, SLC43A2, SLC60A1, SLC9A1, SMPD3, SPHK2, SPINT2, SPRED2, SPTBN1, SQSTM1, SREBF1, SREBF2, SSH3, ST3GAL3, STK40, SYS1, TACC2, TBCD, TCTN1, TEAD4, TENT5B, TFF1, TFF2, THADA, THRA, THUMPD3, TIMP2, TINAGL1, TK1, TMBIM1, TMC5, TMC6, TMC8, TMCC3, TMEM43, TMEM44, TMEM51, TMPO, TMPRSS3, TNK2, TOM1L2, TRAF3IP3, TRNP1, TSEN54, TSHZ1, TTLL5, TUBD1, TWNK, UBALD2, UBE2B, UBE3B, UBTD1, UBTF, VASP, VDAC2, VDR, WNT7B, WWC1, XPC, YIF1B, YWHAZ, ZBTB42, ZBTB7B, ZC3HAV1, ZCCHC10, ZDHHC18, ZFP1, ZFP36L2, ZFPM1

Column: 41467_2021_25921_MOESM3_ESM.xlsx-Gene_lists-KEGG_OXIDATIVE_PHOSPHORYLATION
Caption: enriched in the pancreatic CSC signature recently identified by Lytle et al.29 (Supplementary Data **1**)  Supplementary Data 1
Genes (129): ATP12A, ATP4A, ATP4B, ATP5F1A, ATP5F1B, ATP5F1C, ATP5F1D, ATP5F1E, ATP5MC1, ATP5MC2, ATP5MC3, ATP5ME, ATP5MF, ATP5MG, ATP5PB, ATP5PD, ATP5PF, ATP5PO, ATP6AP1, ATP6V0A1, ATP6V0A2, ATP6V0A4, ATP6V0B, ATP6V0C, ATP6V0D1, ATP6V0D2, ATP6V0E1, ATP6V0E2, ATP6V1A, ATP6V1B1, ATP6V1B2, ATP6V1C1, ATP6V1C2, ATP6V1D, ATP6V1E1, ATP6V1E2, ATP6V1F, ATP6V1G1, ATP6V1G2, ATP6V1G3, ATP6V1H, COX10, COX11, COX15, COX17, COX4I1, COX4I2, COX5A, COX5B, COX6A1, COX6A2, COX6B1, COX6B2, COX6C, COX7A1, COX7A2, COX7A2L, COX7B, COX7B2, COX7C, COX8A, COX8C, COXFA4, COXFA4L2, CYC1, LHPP, MT-ATP6, MT-ATP8, MT-CO1, MT-CO2, MT-CO3, MT-CYB, MT-ND1, MT-ND2, MT-ND3, MT-ND4, MT-ND4L, MT-ND5, MT-ND6, NDUFA1, NDUFA10, NDUFA11, NDUFA2, NDUFA3, NDUFA5, NDUFA6, NDUFA7, NDUFA8, NDUFA9, NDUFAB1, NDUFB1, NDUFB10, NDUFB2, NDUFB3, NDUFB4, NDUFB5, NDUFB6, NDUFB7, NDUFB8, NDUFB9, NDUFC1, NDUFC2, NDUFS1, NDUFS2, NDUFS3, NDUFS4, NDUFS5, NDUFS6, NDUFS7, NDUFS8, NDUFV1, NDUFV2, NDUFV3, PPA1, PPA2, SDHA, SDHB, SDHC, SDHD, TCIRG1, UQCR10, UQCR11, UQCRB, UQCRC1, UQCRC2, UQCRFS1, UQCRH, UQCRHL, UQCRQ

Column: 41467_2021_25921_MOESM3_ESM.xlsx-Gene_lists-KEGG_GLYCOLYSIS_GLUCONEOGENESIS
Caption: enriched in the pancreatic CSC signature recently identified by Lytle et al.29 (Supplementary Data **1**)  Supplementary Data 1
Genes (62): ACSS1, ACSS2, ADH1A, ADH1B, ADH1C, ADH4, ADH5, ADH6, ADH7, AKR1A1, ALDH1A3, ALDH1B1, ALDH2, ALDH3A1, ALDH3A2, ALDH3B1, ALDH3B2, ALDH7A1, ALDH9A1, ALDOA, ALDOB, ALDOC, BPGM, DLAT, DLD, ENO1, ENO2, ENO3, FBP1, FBP2, G6PC1, G6PC2, GALM, GAPDH, GCK, GPI, HK1, HK2, HK3, LDHA, LDHAL6A, LDHAL6B, LDHB, LDHC, PCK1, PCK2, PDHA1, PDHA2, PDHB, PFKL, PFKM, PFKP, PGAM1, PGAM2, PGAM4, PGK1, PGK2, PGM1, PGM2, PKLR, PKM, TPI1

Column: 41467_2021_25921_MOESM3_ESM.xlsx-Gene_lists-CSC_FACTORS
Caption: enriched in the pancreatic CSC signature recently identified by Lytle et al.29 (Supplementary Data **1**)  Supplementary Data 1
Genes (35): ACVR1B, ACVR1C, ALDH1A1, CAMP, CCR7, CD24, CD44, CD47, CFC1, CXCL12, CXCR4, DCLK1, ERBB2, INHBA, ISG15, KLF4, LGR5, MAP1LC3A, MET, MSI1, MSI2, NANOG, NES, NODAL, NOTCH1, P2RX7, PGLYRP1, POU5F1, PPARGC1A, PROM1, RORC, SACK1A, SOX2, SOX9, TBX3

Column: 41467_2021_25921_MOESM7_ESM.xlsx-4a-Unnamed_0
Genes (6): ALDH1A1, KLF4, MYC, NANOG, POU5F1, SOX2

Column: 41467_2021_25921_MOESM7_ESM.xlsx-5a-Unnamed_0
Genes (6): MMP14, POSTN, SNAI2, TIMP1, VIM, ZEB1

Column: 41467_2021_25921_MOESM7_ESM.xlsx-5d-Unnamed_0; 41467_2021_25921_MOESM7_ESM.xlsx-S4e-Unnamed_0
Genes (7): INHBA, LOXL2, MMP14, NODAL, TIMP1, VIM, ZEB1

Column: 41467_2021_25921_MOESM7_ESM.xlsx-S4b-Unnamed_0
Genes (6): LOXL2, MMP14, SNAI2, TIMP1, VIM, ZEB1

Column: 41467_2021_25921_MOESM7_ESM.xlsx-S4c-Unnamed_0
Genes (7): ACTA2, COL1A1, LOXL2, MMP14, POSTN, TIMP1, VIM

Column: 41467_2021_25921_MOESM7_ESM.xlsx-S4f-Unnamed_0
Genes (8): COL1A1, COL3A1, LOXL2, POSTN, TIMP1, TIMP2, TIMP3, TNC

Column: 41467_2021_25921_MOESM7_ESM.xlsx-S5a-Unnamed_0
Genes (6): ALOX15, CD163, IL10, IL1R1, MRC1, TGFB1

Column: 41467_2021_25921_MOESM7_ESM.xlsx-S5c-Unnamed_0
Genes (7): CXCL8, IL10, IL6, MMP14, OSM, TGFB1, TIMP1

Column: 41467_2021_25921_MOESM7_ESM.xlsx-S5d-Unnamed_0
Genes (6): CCL2, CSF2, CXCL1, CXCL5, IL6, VEGFA

Column: 41467_2021_25921_MOESM5_ESM.xlsx-Sheet1-Variable
Caption: 7.05 (GraphPad, USA); the significance threshold was set at p ≤ 0.05 (Supplementary Data **3**)  Supplementary Data 3
Genes (22): ACTA2, ALDH1A1, COL1A1, COL3A1, INHBA, ITGB1, KLF4, LOXL2, MMP14, MYC, NANOG, NODAL, POSTN, POU5F1, SNAI2, SOX2, TIMP1, TIMP2, TIMP3, TNC, VIM, ZEB1
